Source: Rummagene, which extracts columns of genes from supplementary tables. Genes are given as human symbols even where the study used another organism, and not in the table's order.

Genes (1688): ABCA1 SLC16A7 RNF217 ITGB2 TMEM132B PDHA1 NOTCH4 MCPH1 CDH6 UBR4 HS3ST3A1 STK32C CARMIL1 MANSC1 SEMA6C ARHGAP31 ADHFE1 ST6GALNAC2 MPI SKAP2 UNC13C FAM20C AP3B1 PPM1F APOA4 PLK5 NAPA DOCK3 CFAP53 MERTK IL21 HIBADH ARHGEF28 HLA-DMB PIGV ITGA5 CDK2AP1 ULK4 SLC2A1 CRISPLD2 TNRC18 NME5 EPAS1 SDK2 PNPLA2 FAM180B MYH10 SIT1 HORMAD2 TARM1 MMP17 CLMP PNPO CBX5 LRP1 NKD2 ZBTB12 KIAA1614 ZBTB46 MAP2K1 PLEKHG3 ADCY1 WIPF1 CRYBB1 LOXL1 GAPT KRTAP5-9 ADAP2 ATP6V1C1 ZC3H7A ANGPT4 FNBP1 KIF21B HEXIM2 SLC26A1 HEXD ADISSP NT5E TRPM2 SHKBP1 CACNA2D4 XKR7 PAX5 CLPB SLC51A FRMD4A CNP SIK3 CRIM1 RAVER2 PGM1 EEF1G ECHDC3 ZFP36 STAT5B ITPKB MS4A10 CBFA2T3 DKK4 E2F1 TRIM21 TOMM20L FLRT2 TTC36 RPP21 CRLF3 IQGAP2 IL1R2 COL4A2 ZDHHC1 DPH1 TK1 RAVER1 EFCAB12 ANGPT1 ACTRT2 LRG1 BRSK2 D2HGDH CFAP92 RIN1 RETN MCCC2 PDE7A CHN2 SPOCK2 CDH23 BLMH TNF SEC31B ZNF366 CDC42EP3 CSTA DLG5 XXYLT1 TMC8 PSMB7 SP6 RNF149 GKN1 CD248 PPARGC1B DHX15 AHNAK SLX9 NSMCE2 OR2B2 SOCS1 MAML2 RAB32 APOA2 ST3GAL4 SLC9A9 COXFA4L2 PLCH1 TBCD AOPEP KIF21A CYB5R2 RAD54L2 MGMT IDO1 TEAD1 GNPDA1 KIAA1755 PNOC KLF2 TICRR EEIG2 PPM1L TRIM26 AUH TRPS1 WNT7A ABTB3 EGR3 SLC22A15 RAB11FIP4 ADAMTS8 GNG2 BBS1 SLC25A32 FRMD4B C11orf42 EIF4EBP1 SRPK2 CLPTM1L DUSP2 CCND2 CREG1 MNDA FHIP2B TPST1 ROGDI SEC22B GABBR2 AVPI1 CIBAR2 GNG11 KIAA0319L MEFV SLC36A1 MEX3A COQ8A DCSTAMP CLRN3 TRPV3 TNFRSF9 PRKAG2 RPN1 EIPR1 F12 GRID2IP MGAT3 ADPRH ADCY3 P2RX1 NWD1 RHEB ACAP1 GRID1 MVB12B DUSP22 PDCD1 TM7SF3 ITGB5 TRAPPC9 SUN5 LRRC41 SH3PXD2A CMTR1 CARD11 RNASET2 ADORA2A KNDC1 UQCC2 CCDC106 ZDHHC24 BEAN1 B3GNT9 CACNA1B ABCB6 SLC8A2 NHEJ1 TTC21B TUSC2 NUAK2 KLRG1 AQP2 CCDC93 RNMT TNXB CLINT1 HPR PRR14 MAP2K6 FER1L6 ADGRA1 CLEC11A CAND1 SLC25A30 RASA3 GFRA3 UACA CCDC12 SH3TC2 GUCD1 CDH13 HAL SLC7A5 LMF1 RARRES2 RTN4RL2 KAZALD1 UCK2 MYH15 BCL9L NINJ1 NR4A2 DHODH ACSF2 PRDM5 MTF1 ATXN2 VOPP1 S100A9 IFI44L MCF2L2 JAG1 SRF MTURN G0S2 CEACAM3 UBE2L6 APOC2 SYDE1 ANKRD33B RPS6KA2 RPL39L FLOT1 NCLN STKLD1 PDZK1IP1 HS6ST3 TRIM35 CHST15 CACHD1 N4BP3 AHDC1 TBC1D24 RAB38 NPTX1 MAN1A1 SLC6A18 IFNGR2 ARMH3 DIPK1B FKBP5 HLX ACTN4 OXT CFAP20 MAP3K12 CTSG F10 C14orf180 CRADD GNA12 AFF1 COL14A1 PDE6A INPP5A ADAM19 TRIM40 NT5DC1 KANSL1L WNT9A SKIDA1 PLD2 LIF CELF3 ACTB MUC2 GALNS QTGAL SYNGAP1 RTP5 ADGRA2 NFRKB BARHL2 SLC43A2 FGF11 MRC2 RORC CHI3L1 ZGLP1 C8orf34 GNAI2 SORT1 CORO2B ALPI RBBP5 DQX1 FOXK1 SH2D3A GIMAP4 TRIT1 AMOTL1 KBTBD11 PLPPR3 ESD NIBAN1 TECR TSPAN13 AKR1D1 TOMM70 IGF2BP3 PLCB2 CSNK1G2 UTP4 GLI2 SLC37A1 CLCN1 FHL3 MDH2 RNF44 EPHA4 CHD9 SLC8A1 CD302 MAN2A2 ODAPH PATL1 LRP5 CDHR2 FARS2 ZFP36L1 GMDS CHD7 SLC22A11 IBA57 RASGEF1A ETV6 ASPSCR1 ELFN1 ZMIZ1 RGS17 ZC3H3 MAL2 ELANE ALPK3 FLT3 NXPH3 SLC45A4 SYT7 WDR49 IPMK TBC1D1 KY PELI2 FADD MYL3 CRACR2B MCCC1 PHF2 CNN1 LIMD2 SFXN5 KIF3B MMP19 ARHGAP22 RHBDL3 SESTD1 KRT75 ZNF337 MFSD6 LMO2 CHRNA2 TRIM27 BCL2 LY6G5C MSS51 LRFN3 ATAT1 MANBA OR13J1 BMERB1 DPYSL2 SPNS3 ZFAND3 C2CD2L RALGAPA2 MAN1C1 ZDHHC2 IRF1 FAM216B IGFBP6 HIPK4 MYO5C JOSD1 PKD1L1 NOTCH1 UXS1 S100P CD300LB ITPRIP DAPP1 NTN1 SH2D4A RASL10B ANKS1A TOLLIP HHLA2 DEFB1 ID3 IFRD1 RSBN1 CD1D NKAIN3 RNF114 AARS2 DDAH2 HOXB2 NUCLEOLIN JAZF1 FUT4 COL23A1 LGALS2 LDLRAD2 LPCAT1 RILPL1 SLX4 LGR4 POLR2E MYO1D CHCT1 IKBKE NIPSNAP2 IRAK2 HCN4 CASR MFAP4 STAB2 B3GNT2 CPQ PROX1 STK40 WDFY2 MCM2 HOXA9 UFM1 ZSCAN5A MCM3 FRY OR10T2 NADK SMIM11 CLNK RAB20 SYPL1 PRKCE H1-8 GXYLT2 ZMYM4 KIN SQOR PRAG1 IL12RB2 LCP2 ARHGEF3 JARID2 GRPEL1 ROPN1L ATP6V0C PATL2 TRRAP RFX8 WDFY4 ETV3L KLHL29 TDP2 IGSF21 DPEP2 PLEKHA6 TMEM187 PANX1 SYT6 ETS1 CLASRP MYCBP2 ADGB SCARB2 BCAT1 FOXP1 GRK2 YWHAG IL10 CAMSAP1 NEO1 MVB12A BFSP2 CYTH3 LRMDA PPP3CC RNF220 PIP4K2A ADCY6 SMAD7 PDE4D ZNF783 CCDC85C WIPI1 LMAN2 TMEM52B ARHGEF10 B4GALT1 MNT VPS25 PFDN1 ST3GAL5 FYCO1 LCK EPC1 EVPL MICAL2 CYP4F3 GNG7 DNAJC6 WSCD2 TAAR5 DPF3 NR5A1 DCAF4L1 ZNF552 CCDC88C SLFN5 ADAM30 TBC1D16 AKNA TMEM132D LSM11 PGD ELL2 NRF1 SLC1A7 TMEM33 ZNFX1 CDH1 GRIN3B URB1 ZFPM1 PECAM1 PPP1R27 GDF10 FHAD1 IBTK CACNG2 CRYL1 CSRNP1 HECA ZNF496 CCR7 UPB1 LRRC58 IFITM1 GFOD1 CA13 SNORC TOX GOLGA8B SLC44A4 ITPR3 ATP10A SERPINB10 ANKRD11 LARS2 ZNF831 TMEM266 NUFIP1 STARD13 ERI1 PADI2 CRTAM OAT FFAR2 IGFN1 NTAN1 CAVIN1 ZNF395 TIGD3 EXOC2 GDPD5 CCL22 BRD1 AOX1 HHEX NCMAP PCMTD1 CPEB3 SS18L2 MINPP1 ATP6V0E1 TSGA13 C11orf86 PIGL TNFAIP8 ZG16B ROBO4 CFAP251 SALL4 RBM33 NPLOC4 RAD51B RNF130 GARIN1B LIME1 RPH3AL NKX2-3 KCNG2 NUP210 ITPR2 PFKFB3 IKZF4 SAMD4B MEF2D AZU1 LRRC59 UBASH3B FOXK2 IL6 CCDC33 CRACD LMTK1 NOC2L CIART SPIRE2 PPP1R15A ITGA9 KCNK5 AVIL DYNC1H1 DERA NRM LIMS1 FBXL22 PRTFDC1 CPM IL33R PRSS36 DNASE1L3 LAMB2 TREM1 FOXN3 OXNAD1 TUBGCP3 EBF3 FAM162A ANKRD46 GLIS1 SAMD3 AHRR SLC12A7 ZFP64 IMMP2L NPFFR1 COBL PRR29 TMEM126A BFSP1 SLPI STC2 SH3BP5L PON3 NCKAP5L ADCY9 WDFY1 APOC3 SORCS2 SUMO3 PHAF1 TNRC6A TMEM229B SIAH2 KCNA3 DMRTA2 TMEM87A IGF2R ANO7 NIPAL3 DOP1B MLLT1 SPAG4 ZNF827 KCNH4 KCNE2 ITPKA CCDC30 ST6GALNAC6 EEA1 DAAM2 MIDEAS TMEM185B SGK2 ARAP1 COTL1 XTBD1 MANF DVL2 TINAGL1 OVCH1 CORIN STK24 KNCN ARHGAP27 ZBTB48 RFLNA LIN9 TBR1 A2ML1 MRPS23 PTPRCAP OR1E2 MORN1 KIF7 TRAF2 ZNF423 PRKCA ZKSCAN1 SH3BP4 CEP162 BTBD19 CYRIB IL12B RANBP9 IGFBP4 FER1L5 DNAJB6 GASK1A TNS3 TREM2 HTR6 BLVRA FAM174A ARRDC5 PALD1 FBXL18 TACC1 APMAP ABHD16B PIK3R5 TTLL5 ZNF710 HSF2BP FLI1 UBALD2 SFMBT2 GDF11 C19orf33 SLC49A3 MAP3K7CL PTDSS1 ST8SIA5 CCN1 SETD7 OLFML1 TEF GPR161 MED1 ZBTB7B LIPN DMRT1 CEL TRNP1 CD7 GPX3 VDAC2 CTSZ PEX14 LRPAP1 TNIP3 MYLK3 EHF GET4 SEC24D MMS19 LRP6 NANOG GALNT6 FRMD8 USP32 CPSF3 GALNT3 STOML1 HS6ST1 TRIP10 MCU ZNF609 SOCS2 ADARB2 SCT SCN2B DSCAML1 FMNL1 MAP3K11 SLC2A5 PCNX3 PTGR3 PLAAT4 NPC1 MEOX2 GCA DCAF5 GINS1 ANO4 KCTD5 ARMC12 TRAK2 LAG3 TIAM1 TCEANC2 PHACTR1 TEX12 DST MAST3 EPHX1 SMIM15 RHO MEGF10 LOX RASD1 PRDX6 M1AP AIM2 CPNE9 OTX1 PLXNB2 PITPNM2 IL2RB OR2B11 COX10 ZBTB26 TRPM5 GP9 DDB2 SARM1 PCLO PADI6 DRC10 IFNG HDAC4 DHX37 PPBP SH3BP5 SNX29 TRIP6 BCL9 GRHPR CNTRL SEMA5B RASIP1 NUP54 SYNJ2 PGAP3 AIFM2 GPR25 SBNO2 NYNRIN PTEN TTC7A RIN2 ERN1 ZNF148 FURIN NUDT14 DRG1 TRIM2 SUSD6 TSPAN5 GALNT2 MAP4K2 PRIMPOL NRXN3 ANTKMT KIF1B SLC15A4 NUGGC NR1D1 VIPR2 JPH3 RUNX1 MAP7 TPM3 RAB11FIP3 RABGEF1 SORL1 ARL8A POR TIPE3 DHX29 EFHD1 C3AR1 PBX1 IL1B ZFAND2A KLHL30 STX8 MACROD1 CTRC TMEM9B PDSS2 HECW1 SLC6A1 TICAM1 HLA-B HLA-DQA2 DCD SFXN3 VAMP5 ADAMTS12 NME4 WDR20 FLT1 STAT5A POMP NME3 KIF13B UVRAG NFE2L1 ST8SIA2 PSMA1 USP22 DOCK2 LBH SDCCAG8 MYO15B AOAH VAT1 PTX4 PRTN3 OOSP2 MYOM2 GRK5 NDUFS8 LYPD2 WDR33 DIS3L2 CCDC47 NEDD9 R3HCC1 TTLL4 TOR3A CCIN SH3TC1 CASQ1 GPR31 SERPINB1 USP35 GLS LTC4S CREB3L2 TADA2B SIPA1L3 B3GNT8 COL16A1 RAB40C OR6K2 GZMM TAP1 PRKD3 TREML2 MTARC1 ZBTB38 TMEM35A MBOAT2 PCMT1 RAB42 DNAJC5 ZCCHC24 VAC14 GCNT2 SSH3 BPIFB4 SMPD3 CKMT1A EXOC4 EPHB1 RARA WWOX RNASE11 CEP350 SMIM3 NYAP1 SGF29 HYAL2 SULT1C4 RCAN3 CAMKMT CALR SHF NID1 RCN1 FRMD3 KCNJ12 DUSP14 ATG5 CCSAP CEP85 HELZ ZCCHC14 CRISPLD1 YPEL4 ZSWIM4 PTPN7 MAP3K6 GPSM2 COL9A3 XYLT1 RASAL3 FOXJ1 CMC1 TBC1D22B PRM3 ZFTA HAAO SH3GL1 SNX25 SCN8A SH3PXD2B IL13 GCSAML EFR3B PDGFRB VSTM4 FAT3 MSANTD3 IL27 CCDC150 VWA3B SLC2A12 EVL C1orf174 ARID5B GNAI3 PPM1H RSPRY1 S100A6 BNIP3 FBXO10 TMEM200B ANKFY1 EXOSC7 AHCYL1 RNF144B FAM171A2 OCSTAMP PLSCR1 APBA1 CAPG TTYH3 GABARAP RADIL PODN CPNE8 SPIDR LRRC71 CAPN14 NDFIP1 FADS2 NPAS2 HOXB3 TGOLN2 STYK1 GKN2 TRA2B SNX27 MIER2 GZMB MARCKSL1 CCDC97 CEP104 MAML3 SRGAP1 BCL2L2 CCNJL CMIP PPFIA4 PFKP NLK TIMM10B MEGF6 HMX2 SESN2 CDH5 FAXDC2 GLT1D1 KDM4B DOCK10 HIRIP3 SPARC IRF2 ORMDL3 NSRP1 LZTS2 WNK2 TBX6 SLC25A34 UGCG ULK1 ZNF608 TRERF1 DCDC2B MTHFD1L AKAP1 DOCK1 LYZ SLC25A37 NOCT SIGLEC9 PRKCQ UCP2 SHLD1 PTPRE SIGLEC16 LPIN2 ALAD SMCO4 STRA8 P2RX7 SLC45A3 ING5 MED13L DAB2IP TGM3 MOB3C ANKRD40 SPTB MTCL3 SLC40A1 VTI1A TXK C20orf96 ANTXR1 ATP6V1B2 ETNK1 JAK1 PLBD1 CAMTA1 RASSF2 CDK14 ELK3 WDR82 PPP2R5B MAML1 ZFAND2B TBPL1 ARHGEF12 PAG1 SHOC1 CERK ADAP1 SMAD3 MORC2 ROCK2 GPSM1 ANKRD44 CYRIA WASL BTK RORA DHRS3 CDKL4 MMP14 CYFIP1 FAM161B OAZ2 LINGO3 ARL5C SLC9D1 ATG16L2 SDCBP2 UNC13D INAVA RPS11 STOX2 ITGAE GRAMD1B DGKZ IRF8 KIAA0586 RCOR1 NAT16 DTX4 SLC7A10 PROK1 TLE1 ZSCAN9 TMTC2 ASGR1 CCL11 KCNE3 CNKSR3 ZNRF1 SLFN13 IGF1R ADGRG7 SMYD4 CIROZ IL17RD SLC16A8 RFX1 CDCP2 CECR2 ERICH6 GYG1 KAT6B DNAH17 GIPC2 EIF4G3 DAB2 NLGN2 UBR2 FAM90A8 SAFB2 SPMIP4 UVSSA ZNF516 CLDN15 GREB1 KRTDAP SLC7A8 HSPG2 AMBRA1 PPFIA3 ENTHD1 FSD1 BMX SERPINF1 TNS1 SLC29A3 PRDM8 AAK1 SDC2 ADGRE3 ATG2A CCDC102A HMGB1 DNAJC11 CRTAC1 NECTIN4 BNC2 LARP6 LRRC47 TIMP2 GMPR NCKAP1L SAMD11 FXYD7 GANC ZSCAN25 EIF3A TNN NBEA OLR1 NISCH VWCE HSPBAP1 SLC26A2 RDH10 GPIHBP1 C1orf53 COL4A1 TMEM53 STIM1 CCDC88B GLUD1 COL15A1 ABI3BP SLC44A1 HCN2 CHCHD5 ELMO1 ATP6AP1 SIPA1L1 FAM53B CYB561D2 PIEZO1 DNAI1 WDR45B CERS6 SGIP1 EPPK1 AGFG2 DOK2 RRAS ARHGAP24 ARHGEF17 SAMD12 ZNF704 TRIB1 IL19 TBC1D4 MSC DLC1 EP400 PSORS1C1 TUBA1B TENT5B NOD1 CUL3 SLC2A9 SCPEP1 ZZEF1 FAT1 TSPAN18 NUMA1 PLCH2 GBGT1 GPR55 EGLN1 KLHL3 VARS1 C22orf15 SCHIP1 PHLDA1 RIPOR1 MYO16 GPR176 HCAR1 CHSY1 EVX2 MEGF8 TRAM2 ZAP70 SP7 ZC3H18 RNF144A AP2A2 EPHB3 MICU2 UBAC1 FAM50B SPDEF FCER1G ALOX5 FCER2 EPOR SCIMP DLK1 GTF3C1 MRO BRSK1 E2F3 MORC3 CUX2 YPEL2 NRROS SLC22A4 SSH2 S1PR1 HEG1 SNPH INO80 PRAM1 RXRA NACC2 RBM47 P4HB MTG2 LRIG1 DENND3 DRAM1 BIN3 EEPD1 SIN3B TONSL B4GALT5 PROKR1 CELF6 DHCR24 USP49 LPIN1 ETS2 BCL3 STMP1 MRPS7 DENND5B HEYL JAM3 CUEDC1 RRAGD C4BPA TGFBI ZDHHC19 CEACAM8 ALDH2 LHFPL2 NEK7 LITAF INPP5B S1PR2 DCBLD1 C2CD4A MAPRE3 RALBP1 MFHAS1 HSPB1 LRRFIP1 MAP3K8 S100A10 FLII LARP4B PEX6 SLFN12L UGGT2 STUM MFAP5 SAMTOR TNFRSF21 PXK LPP NOL9 TUBB FBRSL1 GJB2 SUB1 PIK3R6 CX3CL1 BAHCC1 SH3RF3 DOK1 SOX5 CDC40 GFI1 CARS2 PCGF3 CNOT11 CCDC57 VNN1 ADAM23 KLF7 ARHGAP21 CD22 KDM6B ZNF428 MYCBPAP RUBCN ARK2C GALNT1 TEN1 S100A12 ASAP1 MGAT5 HERC5 TMCO4 C19orf38 AQP9 MYO1G AGXT SOD3 AREG EAF2 CEBPE TSBP1 TAOK3 ANKH UBE2O SLC25A46 SERGEF DAB1 LIPC PPP2R1A PGLYRP2 ARHGAP1 STON1-GTF2A1L ALDH3B1 ARVCF ATL3 SLC4A11 C6orf47 CPAMD8 FCER1A SSBP2 ADSS1 GAPDH ACAP3 ERI3 ADH4 STARD9 SCOC TBL1XR1 STK39 PURA TMEM150B CCR10 CDK19 COL9A2 HLA-E TMEM94 LSP1 LAPTM5 TRIO APBA3 USP25 NOL11 CHRNG INHBE HAPLN4 SLC17A2 TSPAN1 TKFC CGN ERGIC1 KIAA0753 BOC ZBTB47 ATP6V1E2 SEMA3G PIK3AP1 HEXIM1 TRAPPC3 WDTC1 FAM168A GALNT10 RNF166 AGO1 DUSP5 TSNARE1 UAP1 IL21R VMP1 GAS7 FASLG S100A2 PCNX2 KSR1 MSRB1 CDA NMT1 YIF1A TXNDC11 C20orf141 PPP6R2 KLF1 TP53AIP1 EMID1 DENND2D RMDN1 TLX2 DOC2B H6PD PLD4 PRR35 MICU1 TSHZ2 MPO TOP1MT PLEKHG7 DCHS1 RRM2 RAI1 CFAP418 GPR157 CDKAL1 ELOVL3 FRMD6 RALB H1-0 MAGEA1 KCNJ8 RARG VASH1 VWC2 ARSG SLC43A1 C2CD2 PHKG1 CLIC1 PIK3R2 TNFRSF1B OR4A15 ZMYND10 BICRA KLRD1 COMMD3 TBC1D10B ARHGAP15 CDC42BPB PHC3 ERP44 MAP3K14 QRFP LIMD1 BCAM MAP3K1 MND1 SNRPF DRGX ARHGAP45 NINJ2 SLC11A1 ETV5 DBF4B LOXL4 PDIA4 DCUN1D2 CDKN2AIP S100A8 MTA3 MOB3A PPCDC DIP2C OR10P1 NOP10 DPPA4 TPM4 TNFRSF4 CA14 CXCR4 FGF18 FAM193A ZSCAN10 KIAA0513 ECE1 STAB1 BIK XDH PRDM11 TLL2
Column: 41598_2020_62262_MOESM1_ESM.xlsx-Supplementary_Table_S1-UCSC_gene_reference
Caption: Supplementary Tables

Genes (652): IQCN HPS4 MGRN1 ZFP36L1 SLC35C1 LMAN2 ELN C22orf15 GPR35 PTPRN2 PPM1L RNH1 TRIOBP BCL2 GAS7 STARD13 IL32 EMCN SPOCK2 DEFB1 SCRIB SLC36A3 DNAJC6 CDA C3AR1 KLF13 FAM171A2 MAP4K2 ZAP70 CCDC57 PIK3CD FES PFKFB3 AVP ITPR1 PTGFRN LY6G5C SIRPB2 SUN5 EPHB3 DUSP2 GTF2IRD1 MED12L GALNT5 RAI1 DOK2 FLI1 CD300A CCL22 MACROH2A1 LFNG CX3CR1 HIVEP3 ADGRD1 ITM2C LTA TBC1D31 FAXDC2 SERPINB6 GRAMD1B INPP5D ARL5C CFAP251 TXK KLHL25 NKX2-3 CCR6 ZFPM1 TMC8 PITPNC1 KIF13B TAGLN3 RIN1 GP9 PRKCZ SCG5 LSP1 P2RX1 TMIGD3 ITGAL LAMB2 SIT1 CLDN15 PLCL2 ODAPH S100A8 ADISSP MAP1A RUFY4 ADGRG3 ALKAL2 DAPP1 IFNG ZG16B RNF135 SLC45A4 FLT1 LYPD3 ZNF831 GRK2 TRPM2 COL23A1 SH2B3 TFDP1 CSF3R ARID5B NCR3 RUNX3 BRD1 TNRC6C GATA3 FAM50B CRLF3 ETV3L CRACR2B EVPL IFI44L HLA-DMB ELMO1 RAB44 GPSM3 SH3TC1 CIAO3 CRYBB1 GIMAP7 ESM1 GFI1 CTSG GZMM PITPNM2 CERK UBE3C P4HB TAP1 STK32C PFKP CD3G SH2D1A AHDC1 CHCT1 ROBO4 ADCY7 FOXP1 MAN1C1 TCEANC2 FASLG CMIP LASP1 PLD4 EPHX1 FCMR UHRF1 ART3 HRH1 PIK3R5 ZC3H3 RPH3AL SCRG1 LCK OSBPL5 EHD1 PRF1 PPP1R18 LAX1 LGALS12 PRDM16 ZNF496 SLFN13 NBEAL2 GNA15 ANKFY1 ATP10A RAD52 DHRS9 SLFN12L IL17RC SNX12 THEMIS DNASE1L1 PRDM8 PLXNB1 IL27 SKAP2 ARTN CLCN7 GPR25 SCARB1 AIRE HLX VMP1 NSMCE1 TARM1 S100A2 SBNO2 GNG7 ABR UBASH3A PILRA EXOC1 HHEX SLC43A2 FOXN3 CHI3L2 HSD17B8 KRT72 GOLT1A FGF11 AMPD3 MCF2L KCNQ1 SYNPO FUT6 UPK2 KLRG1 AMPD2 SERPINB2 F2RL1 ANKRD13D PTX4 CIRBP LRRC47 MPG FGR ADTRP LY9 MSI2 OTX1 FAM3D HMCES SULT1C2 SLFN14 COTL1 ADAP1 ADIRF SLC12A7 S100A9 FOXO3 NCOR2 LMNA CDH5 SFRP2 RARRES2 RAC2 ARHGAP27 HGF CAMTA1 GRIN1 TSPAN4 FXYD1 FCGRT ALDH4A1 SORCS2 RARA SLC7A7 LTC4S STON2 SEMA6B FOXK1 RCAN3 RAB11FIP3 CDK2AP1 ZNF516 HTR3A ZNFX1 GPRC5C MAD1L1 ILDR2 TTC39C EMID1 NR4A2 PON3 AZU1 WDR1 OXT MEIS1 TIGIT LRRFIP1 IFITM3 CUX1 VAX2 HP STAB1 OCSTAMP TBC1D16 PRKAR1B CACHD1 BRDT PDE8A TBC1D1 YWHAG IRF8 SLC39A10 TECPR1 MUC2 NFIC IFFO1 RUFY1 FYB1 ITGA9 RXFP4 FBXL18 HSPB6 SIGLEC9 LRG1 ZNF710 RNF144A RTP5 AIM2 RASSF2 IL10 SLC12A9 SLC11A1 ACTRT2 MAEA SAMD3 AQP12A MGMT H3C4 DGKZ NCAPD2 KIAA0930 C5AR2 RBFOX2 PARVG SYNJ2 CCND2 SLC49A3 ELANE WDR43 MEOX1 RBM38 HDAC4 SH3BP5 CHD3 RNF212 ZMYND15 SMURF1 P2RX7 GIT1 PPP1R27 AGO2 ARHGEF10 GCNT2 ZMIZ1 PRR5 KDM4B DGKA HLA-E PDK1 RREB1 FCAR FOSB BCAT1 SEC14L1 C1QTNF6 ITK PTPRE SMAD3 TYROBP PDCD1 RGS12 ICAM2 ERI1 IER3 PNPLA2 MYL10 ACP3 RBM47 XRCC3 HLA-DMA PRTN3 RPTOR PTPN6 SFT2D3 D2HGDH RIN2 SPATC1 ADCY9 WIPI2 IRF7 PLTP CMTM7 HOXB3 PRDM1 OPRL1 ATF7IP LAMA3 RAP1GAP2 CPNE2 CACNA1C AVIL EIF4E3 ARK2C FAR2 CD3D YIF1A RETREG1 ASB13 PABIR3 XXYLT1 KDM6B ACBD4 ANKRD22 SLC26A8 GALNS AP5B1 MTMR11 CBFA2T3 MARVELD2 DENND3 ALDH3B1 TESC SLC17A9 SOCS1 ATXN7L1 SRCAP MAP1LC3B2 LRP5 LDLRAD4 MXD3 LTBP1 FCHO1 GSE1 SLC7A10 PPM1G IGLL1 SPI1 IFT38 DMTN IQCE CD1D METTL22 ECHDC1 CD2 RAB34 MS4A6A DHX16 NDUFS2 HAL HLA-F CD36 FAM13A ZC3H12A PLXNB2 MAFG CPED1 DUSP4 WASF2 QRFP TECR ADGRE3 RASSF5 SPRED2 LMO2 TNF OAT KSR1 GPT2 EGR3 CALML4 STK33 CDYL RUNX1 CTSZ LAIR1 LYPD2 INF2 LTBR TUBA1C IPCEF1 IFNGR2 CFAP97D1 TPM3 COX4I1 COX19 DOK3 REC8 TREML2 DDO SEC31B KIF21B BTBD3 MEF2D CARS2 SYNGAP1 AGTRAP RPS6KA2 ZZEF1 WDFY4 DKK4 NET1 PLEKHA6 SLX4 CSTA GP5 PWWP2B EFNA4 TCF7L2 TNFRSF8 BRD4 CD68 SLC16A3 PSMB8 MS4A3 TREM1 GSDMD AGXT SERINC5 ZDHHC14 RGL2 VNN1 DUSP6 ZBTB16 MFAP4 SEPTIN9 EFNB2 LZTS2 PRKD3 CECR2 CLU BCOR TRIM26 CATIP EVA1B SEMA4C SERPINF1 INTS1 NINJ2 CACNA2D4 SPON2 CBX2 GRB7 DAD1 CXXC5 RFX1 GSTA4 IL1RN ACAP3 SULT1C4 PEBP4 IRF4 LIPC DCTD CD81 ID3 TBCD DNMT3B PLCH1 ETS1 HYAL2 FAM124B APMAP RAB11FIP1 CYFIP1 WBP1L PODNL1 LMTK1 CD247 NLRC4 AIF1 MZB1 WDR45B NADK IFITM1 CNR2 RASA3 KAZALD1 CYB5R3 ANKRD11 ATP11A JAML NME5 ITGAE CD248 ATP2A3 DTX1 STAT5A APOA1 SLPI PLEC ESRP2 C11orf21 MNMIP1 SLC2A9 TSPOAP1 TTYH3 INPP5A ACOT11 SLC51A BMF NEK6 PIEZO1 VCAM1 MAP3K6 SMYD4 RAB40C IRF5 SLC44A4 CUX2 AP5Z1 S100P PTPRCAP MMP14 APBA2 TENM3 ARID3A CD22 LPIN1 IQSEC2 TC2N BRD2 SLC38A10 KIAA0513 SLC2A5 CALR PTPRS ARHGAP21 TIMM10B TAGAP LPCAT1 NYNRIN SHC1 TMEM79 TCN1 PTPN7 TFR2 PRKAG2 VTI1A LMNTD1 GATD3 CEBPE PRDM15 AHNAK KLF6 SGK1 CAPG GPR55 JARID2 BCL11A LTB KDM2B SLC20A2 MPO TRIM71 CLINT1 SLAMF7 MEFV SLC7A5 NAV2 TRIM27 HMGB1 CEL
Column: 41598_2020_62262_MOESM1_ESM.xlsx-Supplementary_Table_S2-Gene_s
Caption: Supplementary Tables

Genes (190): ZNF230 SLC9D1 G0S2 WDR86 TBKBP1 MTMR7 PRPF6 DDX10 NAGK DNAH11 NCLN TMEM167B VARS1 ANKH REV3L KIF3A JAM2 VPS18 PRDX6 ACOT7 KDM6B MRPL12 IL21 TMEM201 ASGR1 FZD7 SPC24 STMN3 JOSD1 NBAS ZSCAN10 ZBTB17 MGMT VAC14 ERICH1 ECEL1 JADE2 VGLL4 KIF3C NDUFA12 MEF2D RAPGEF2 FCHSD2 NSG2 HECTD4 WDR19 ZNF345 NCKAP5L CEP41 TRIM56 CAPS2 DHX37 HOXC10 RPL35 IQGAP2 QRFPR HDAC4 CELF5 GSR LHX4 ZNF846 CSPG4 ASPSCR1 RPA3 CD160 CYP4A22 PPP1R26 ABI3BP PHIP SPAG11A FUT4 NAV2 TMEM121 DISP3 INHBE RIC1 LDLRAP1 PCBD1 ATXN2 SMAD7 WSCD2 ZFP36L2 KLHDC2 MYH10 KAT6B CECR2 SGK2 POGK GNPDA2 ENTPD7 PGRMC2 USP24 QRICH2 SCN9A UST FOXK1 ETV5 SRCIN1 CC2D2B TTC1 USP22 HS1BP3 ABCA3 CRIM1 LINGO3 TBCD HK2 DLC1 FASN CCSAP DIP2C ANKRD29 ICAM5 SH3BP5 EFHD2 DLGAP2 INPP5A RUBCNL RAB3B FLII MCPH1 D2HGDH PREX1 RAB1B GOLGA8B ZNF615 FHAD1 CFAP74 USP45 TMEM185B ARHGAP22 SAFB2 CD86 NOL11 COPS6 RBM8A LHX9 FAIM2 CLPSL1 SLC43A1 AP2A2 CYRIA SPMAP1 ANK3 RASA3 JPH1 CDK3 MN1 MXI1 SEMA3G DOCK2 UNKL NBEAL2 DYNC2I1 ADARB2 PLCB2 PXDN KIF5C KNDC1 ATP6V0E1 OAZ2 TFF3 WWC2 MRPS9 PRICKLE3 SRP19 ATG2A PAFAH1B2 SHPK CCDC102A TSNARE1 ZNF444 BECN1 ATG2B MRC2 KRT7 PDE11A NR1H4 DCAF12 TMEM131 DVL2 FAM110B SLC15A4 NOC4L F12 MAN2C1 DPP9 DOP1B DYNC1H1 IRAK1BP1
Column: 41598_2020_62262_MOESM1_ESM.xlsx-Supplementary_Table_S6-UCSC_gene_reference
Caption: Supplementary Tables

Genes (5): IFFO1 KIAA0930 LPCAT1 PON3 ACTB
Column: 41598_2020_62262_MOESM1_ESM.xlsx-Supplementary_Table_S7-Unnamed_2
Caption: Supplementary Tables

Genes (524): ZDHHC5 PLA2G4E ARAF LIN7B IMPACT DGCR2 RTL3 FOXD1 SIM1 IFT172 INAVA KHDC1 CETP FSD1 IGFL1 SYT7 ING5 ADRA1D MIXL1 CDAN1 HMGXB3 NCR3LG1 SGPP2 TRIM26 KIF1A MAP3K5 TNKS2 HACD3 C5orf52 INPP5A GRB10 NDN RAB11A OTP NR1D1 ZBTB46 KPNB1 VAX2 PRKCH FARP1 IMPG1 ZBTB20 CREB5 MAGI2 TCF15 ZNF215 COPS9 CLVS2 DOCK1 RARS1 FOXN4 RGS6 MND1 TMEM181 EIPR1 MVB12A PIBF1 FADS3 FILIP1 PRKCZ KIF26A GRIN2B SIAH1 MYF6 SLC27A5 EFCAB13 HBA2 GAREM1 SURF6 RFLNB SERINC2 ART4 ANKRD34C RALA SLC24A3 RALBP1 GEMIN4 COL23A1 NR2F1 CCDC12 GSAP ITPRIP LHX2 DOT1L MFSD2B CLEC11A KCNH8 MN1 CDKAL1 TFF1 IER3 ATAD3C GRID2IP RB1 C2CD2L LCN6 SLC17A7 PRKCG SLITRK5 TAS1R3 SNED1 DEFB121 TRPM5 ESX1 ZMIZ1 ZNF536 GPATCH8 UQCRQ MALL GIPC3 SLC6A18 PRSS3 RAB1B ADARB2 CAPN11 C5 CCDC85C ZNF7 CDR2L C3orf52 TM9SF2 ZNF142 COL1A1 PGAP6 TPPP PRDX6 DSCAM MRPL3 ZBTB3 CAMTA1 ZNF264 PRR15 VGLL1 PRICKLE2 HDAC4 ZSCAN1 GML ESYT3 BRD1 SPPL2A RIN3 B3GNT7 GRID1 PRICKLE1 SNX31 ZNF558 C2CD5 AXIN2 ENTREP2 RAVER1 TRAPPC12 NUMA1 HDHD2 LRRC26 DSG2 ZNF501 ALDH1L1 SBNO2 ITPR3 CCND2 HEXIM2 LSM10 KCNQ1 GRID2 GNAI2 DPAGT1 NOTCH1 LDOC1 RHO RBM3 TRPC6 CLPX TPH2 RBFA LMF1 CRTAC1 LGI2 ZIC5 DOCK4 PROCA1 STBD1 MYH9 ANK3 MEF2D SLC6A9 DUSP29 MYO5C CBX8 PEX5L CCDC78 PNLDC1 ZNF524 GLT8D2 SDK1 ALDH7A1 CD2AP CASKIN1 NES SHISA2 NID2 EPHB4 ANO9 TBKBP1 SMO MYOD1 BOC SEC14L3 FEV GRAMD4 NOC4L SLC7A4 XKR4 RAD51AP2 SLIT3 TP73 PRELID3B ACTN3 UBA1 C9orf50 ALX3 ARHGEF10 POLRMT TMEM266 SLC6A13 SLIT2 CRBN CXorf38 CSMD1 TINCR F13A1 CELSR3 TTLL8 SERPINE3 CCDC60 MON1B ZNF608 SMPD3 NKPD1 ARC VASH1 SEMA4C SCARA5 PPFIBP2 ZNF782 TMEM132C VENTX TSPAN18 ZNF521 EP400 WASF3 BCL9L RGS7 POU3F3 XKR5 POU3F2 SH3BP4 ZNF322 MYO1H VCP RNF126 PDCD1 RAI1 ANKRD33B STAMBPL1 DECR1 MT2A MYO5B LARGE2 ST8SIA3 DNAJC5 PRRX2 TBCB BTBD16 PAX6 KCNV1 HCN1 SS18L2 ARSG ADIPOR2 ABHD4 CCDC88C DNAAF3 ALX4 EBF3 KPNA6 CEMIP TUSC2 GSC ZFHX4 SCGB1D2 PAPPA TXLNA ALPI HS3ST3B1 FOXK1 ZNF219 POLR2A SWSAP1 NEDD4 RNF146 ZFPM1 MUC13 LIPG HELT MAPKAPK3 ZNF281 PMM2 CDK19 ZNF696 SUDS3 CYBB CNPY1 DTX1 ZFP42 HSD17B8 SZT2 MTMR7 DPF3 SNTG2 NWD2 ABCA7 CCND1 GPR26 SFSWAP CHD5 TUBGCP2 MICAL3 HSF2BP GIMAP5 RTN4RL1 AGRN TRPC1 PCDHB15 BCL3 SBF1 RASA3 C1QBP SMYD2 PRSS33 B4GALNT4 MEOX2 KLF5 ADGRL2 NEUROG1 NINJ1 PAX1 ZNF202 SOCS2 C1orf159 TLL2 RRP1 IGSF9B IKBKB LMO7 OPCML SASH1 SNCAIP COL4A2 MACC1 KCNJ3 CFAP46 TRIM27 F2RL3 MARCKSL1 DCBLD1 ALKAL2 ZFPM2 TTLL13 RBP5 SDHB LSM7 SAMD11 TBCA LRRC34 SAMD14 UGGT2 DLGAP1 SHANK1 ATAT1 SPOCK1 NR0B1 VTCN1 B4GALT2 ENTPD7 CMYA5 CFAP73 SGIP1 MAP2K4 WNK2 HOXB3 ROPN1 CD1D KCNS1 COQ8A PDGFRL EIF3A CNP FZD10 RORA UST TRMT61A MYH3 EFCAB11 CBS GPR39 HOXC12 SPPL3 SPATA2 CD81 NXN ABTB2 PIEZO2 PHLDA3 PANK4 RPS6KL1 NPY5R IGDCC3 ANKRD11 LETM2 FAT4 JAKMIP3 LGI3 GP9 SLC6A11 YBX2 KPNA3 CDS1 RAPGEFL1 GATA5 ULK1 HLF MICALL2 SUPT4H1 MEIS1 TNFRSF13C TCERG1L UBE2Q1 MRPL23 SLC25A4 UBE2O CAMK4 COL21A1 HSPG2 SLC2A7 TFAP2B PASK ARHGAP10 TTBK1 STAB1 LMO1 SLC7A5 SEMA6B RASSF3 CDH4 ZFP28 HOXC9 CRTAM TAFA1 ATP8B3 PRDM9 LMTK2 TSBP1 ZNF20 ACVR2A KIF26B CCNI HOXA9 WRAP73 RASSF2 GALNT6 KCNT1 RHOT2 LZTS1 SLC25A41 CYP2S1 SOX13 HMCN1 KPRP PET117 ERICH6B TOP6BL KCNIP3 DTHD1 CRAMP1 DYM LDLRAD3 SLC66A3 LONRF1 SLC5A5 NKX6-2 COQ2 SEMA3C GORASP2 SKI BARHL1 SNX8 ZFHX3 MCOLN2 DIP2C GALNT13 MCOLN1 XKR7 PTPRG EXOC2 NAA15 HOXD8 JADE2 TNXB SLC32A1 CYP7B1 SCOC LPCAT1 CFAP91 TTC21B HS6ST3 GAB2 SLCO2A1 PCNX2 RXFP3 FNIP2 ZNF880 EGFL8 GABPB2 VPS37D
Column: 41598_2020_62262_MOESM1_ESM.xlsx-Supplementary_Table_S9-UCSC_gene_reference
Caption: Supplementary Tables

Genes (372): PBK RASAL1 HES3 MYT1L RCAN3 STIM1 NID1 STK32C GAL TENM2 THUMPD1 ATP13A5 HDAC1 MISO1 FBXO10 NEURL1 TCF25 TRPM1 GRIK3 DCK ANKRD39 SLCO4A1 FABP5 TOLLIP ADPRHL1 BEND3 ENTPD7 ARAP1 STK4 FAM120B MVB12A MARCKS MNDA IDH1 RFLNA SLC2A1 XXYLT1 SORL1 WDR37 ZNF341 DSCC1 ST3GAL5 ANKFN1 DNAH17 WAPL ZNF589 NUS1 TPM4 CBR3 SPACA6 TSPYL4 USP24 ARHGEF10 ERN1 NXPH2 CLEC4G TRNP1 MRPS10 HCK STX18 AOPEP GREB1L INPP5A PPP3CC MYH10 B3GAT3 RER1 SFT2D3 C3 NIPSNAP2 SH2B3 NXPH4 SDC3 CRYBG2 MB21D2 DIP2C SEC23IP DHX8 IPO5 KIAA1958 ENO2 SOX5 METTL16 CCSAP NLGN2 AMOTL1 DNAJC6 SBF1 MCPH1 SERPINB13 LSG1 MIA3 NACC2 EXD3 CEP250 IDI1 TIFAB SNTG2 PRLR GRIP2 KIF3C FSCN1 NRBP1 CCND1 RPL30 ZFR2 ANKRD29 SYCE3 ITGA2 SLC38A12 PEX14 CEP135 KMT5C ST8SIA5 ROPN1L NOCT PRKCG UBE3D YBX2 BAP1 NFE2L1 SPIRE2 TACC3 RPRD1A TTLL13 RGS6 NMRAL1 ADARB2 MELTF DYNC2I1 ZNF114 MICALL2 CLPTM1L RABGAP1L PHIP TXNL4A GAK WDR48 MPHOSPH8 ALCAM MSANTD4 RLF CCN1 GPLD1 GPC6 BRSK2 F10 SLC12A8 BTG2 PLXNB2 GNPTAB CHMP6 ATN1 SETD1B ITGA9 CACNG3 PITX1 MYBPC2 H1-4 MTA3 EBF1 LSM14B FOXI2 KIF3A SELPLG SETD1A KCNG4 SELENOH HSPA1L ATP6V1B2 CHRNA10 TRIO AGFG2 TM4SF19 HDAC4 SMCP CHCHD6 DUSP22 PAQR4 ACTRT3 FBN1 PLSCR1 PRICKLE3 GLCCI1 CXorf66 ZC3H3 HYAL1 NOP58 SPRED2 KLHL30 ZYG11A RND2 LGALSL ERO1A PPIH FAM9C UNC5C VWA3B HIP1R E2F4 NUMBL CEP70 LRCH4 ETV5 NDFIP1 GLI2 DOCK2 NEU1 ERICH1 IFNL1 PCNT ASPHD2 CXCR4 TTYH3 ZNF469 TUBB RPL35 RAD9A PRKCH AP5Z1 GPT COL28A1 DNPEP CDH5 ZAR1 PSMD8 PRXL2B WDFY2 PHF13 NT5DC1 GIMAP4 CERS4 NAA15 OLIG1 SFXN4 BRD2 MRTFB CELSR1 HHLA1 DHODH CACHD1 MFHAS1 COMMD3 NAP1L4 INPPL1 PITPNM2 TMEM167B LYRM7 KSR1 FBLIM1 BRAT1 N4BP3 LIPC S100B IZUMO1R CEP41 RUFY3 DND1 SPATA2L LINGO3 DPY19L4 SHANK2 PLCL1 MGMT B4GALT5 SKI FOXO1 PKNOX1 FLII SCN11A TMEM97 PHRF1 ST6GALNAC6 TMEM131 RAB11FIP5 MFAP4 DDIT4 CD302 SRCAP VPS37B KCNJ12 EPHA4 DMWD VWA2 PURA CETN3 ABCD2 DAPP1 PCNX3 CEBPB ELMO1 ATL3 PLS1 ABI2 ADAM19 GREM1 TECPR2 RBM8A COLGALT2 NUDC ZNF282 KDM4B LPCAT1 ZNF862 MTCH2 AXIN2 PRDM8 EGR3 FMNL2 ZC3H12A WWP1 FHAD1 GAN CLDN15 PLXNA3 FBXL12 ACTB C1QTNF8 FOXK1 CCDC102A RSF1 ADCY5 CORO1A TG CRIM1 VGF ADCY9 SLC8B1 RCBTB1 HYCC1 USP42 SBK1 SLC4A5 ABHD16A CDX2 PNKP EBP SHROOM2 RBM5 CHMP4B MYLK4 LAMTOR4 VASP TRIB3 TOMM34 TRNT1 ZNF48 SLC12A7 S100A9 FLVCR2 DOP1B HOXB9 ULK4 BCL9L ADAP1 OCA2 KCNT1 FN3KRP D2HGDH JADE2 TMEM192 CHERP HOXA5 FADD JOSD1 LMNB2 FGF3 ABCG2 POU4F2 GAREM2 SGCZ RASA3
Column: 41598_2020_62262_MOESM1_ESM.xlsx-Supplementary_Table_S10-UCSC_gene_reference
Caption: Supplementary Tables

Genes (6): KDM8 GPR4 H4C6 TSSK6 SDK1 UBE2D3
Column: 41598_2020_62262_MOESM1_ESM.xlsx-Supplementary_Table_S12-UCSC_gene_reference
Caption: Supplementary Tables

Genes (9): SYDE2 MTUS2 IFT140 TACR1 RNGTT ESPNL KCNK2 HES4 GTF2IRD1
Column: 41598_2020_62262_MOESM1_ESM.xlsx-Supplementary_Table_S13-UCSC_gene_reference
Caption: Supplementary Tables

Paper: PMC7113299
